Paper: PMC12048643 (part 7 of 15)
Gene lists read by software from the paper's tables and supplementary files (Rummagene). Names were converted to human gene symbols, whatever the organism studied; row order is not kept.

Column: 44318_2025_409_MOESM3_ESM.xlsx-regulonTargets-FOXP1
Genes (1487): AAK1 AAMDC AARD AASS ABCA1 ABCA2 ABCA7 ABCA9 ABHD8 ABI2 ABL1 ABTB1 ACBD4 ACBD7 ACOT12 ACP5 ACP6 ACSF2 ACYP2 ADAM22 ADAMTS10 ADAMTS3 ADAMTS6 ADAMTS7 ADAMTS8 ADAMTSL3 ADARB1 ADCK5 ADCY1 ADCY5 ADCY6 ADCY7 ADGRL3 ADRA1B ADRB2 ADSS1 AFF2 AGBL5 AGO4 AGRN AHCYL2 AHDC1 AIG1 AK9 AKAP7 AKAP9 AKNA AKR1A1 ALDH1A2 ALDH4A1 ALDH5A1 ALDH6A1 ALDOC ALG6 ALX1 AMHR2 AMIGO1 ANAPC16 ANK3 ANKMY2 ANKRD16 ANKRD31 ANKRD33B ANKRD45 ANKS3 ANTXR2 ANXA4 AP4S1 APBA2 APCDD1L ARGLU1 ARHGAP26 ARHGAP27 ARHGAP33 ARHGAP36 ARHGAP6 ARHGEF17 ARHGEF4 ARHGEF9 ARID2 ARID4A ARL15 ARL2BP ARL4C ARL9 ARMCX1 ARMCX3 ARMCX6 ARPP21 ARRDC1 ARRDC3 ARRDC4 ASAP2 ASCC1 ASH1L ASPNAT ASPRV1 ASTN1 ATAD2B ATAT1 ATF7IP ATF7IP2 ATG10 ATG14 ATOSA ATOSB ATP1B2 ATP6V0A1 ATP7A ATRN ATRX ATXN1 ATXN7L1 AUH AUTS2 AXL B3GAT2 B4GAT1 BACH2 BAHCC1 BAZ2B BBLN BBS5 BBS9 BCAS3 BCHE BCKDHA BCKDHB BCL2L11 BCL6 BCOR BEND5 BEND7 BEST3 BIN1 BIVM BMF BMP10 BMP5 BMP7 BMPER BMPR1A BNIP3L BOC BORCS7 BRD10 BRF1 BRINP2 BTBD3 BTBD8 BTBD9 BTG1 BTRC C11orf65 C14orf39 C19orf81 C1GALT1C1 C1QL1 C1QTNF1 C1RL C1orf21 C1orf54 C20orf96 C2CD4C C2orf81 C9orf72 CA14 CACFD1 CACNA1D CACNB1 CACNB3 CACNG4 CADM1 CADM3 CADM4 CADPS CADPS2 CALCOCO1 CAMK1 CAMK2A CAMK2G CAMK2N1 CAP2 CAPN7 CARF CASD1 CASP9 CASZ1 CBFA2T2 CBLB CBX2 CBX4 CBX5 CBX8 CC2D2A CCDC102A CCDC102B CCDC107 CCDC136 CCDC149 CCDC159 CCDC160 CCDC180 CCDC181 CCDC57 CCDC7 CCDC8 CCDC85C CCDC88A CCDC92 CCNG2 CCNJL CD82 CD99L2 CDH13 CDH23 CDH8 CDIN1 CDK14 CDKN1B CDO1 CELF2 CELSR1 CELSR2 CEP112 CEP126 CEP250 CEP41 CEP44 CEP68 CEP70 CFAP144 CFAP221 CFAP44 CGN CHD2 CHD6 CHD9 CHIC2 CHRNA3 CIART CIRBP CIT CLCN4 CLDN3 CLHC1 CLIP1 CLK1 CLK4 CLN5 CLSTN2 CLSTN3 CLYBL CMTR2 CNKSR2 CNN1 CNNM3 CNTFR CNTN6 CNTNAP1 CNTNAP4 COBL COG1 COL11A1 COL18A1 COL2A1 COL7A1 COLGALT2 COMMD3 COMMD6 COMMD7 COQ9 CPE CPEB2 CPEB4 CPNE4 CPS1 CPT1C CPXM1 CREBRF CREG1 CREM CROCC CROT CRYGN CRYZL1 CSAD CSRNP3 CSRP2 CSTPP1 CTDSP1 CTNNA2 CTNNA3 CTNNBIP1 CTPS2 CTSB CTSV CTTNBP2 CTTNBP2NL CUEDC2 CUL9 CUX1 CXADR CXCL12 CXXC4 CYLD CYP2U1 CYTH2 DAB1 DAB2IP DACH1 DACT3 DBP DCAF8 DCAKD DCHS1 DCLK2 DCP1A DCP1B DCX DDAH2 DDB2 DDIT4 DDX6 DEMA1 DENND4A DENND4C DENND5B DEPDC4 DGKI DHRS12 DIP2C DIS3L DIXDC1 DLG4 DMBX1 DMD DMPK DMRT3 DMXL1 DMXL2 DNAAF9 DNAH1 DNAJC13 DNAJC4 DNALI1 DNHD1 DNM1 DNMBP DNMT3A DOCK7 DOCK9 DPF1 DPH6 DPYSL3 DPYSL5 DRC8 DRC9 DRD2 DSEL DSG4 DSP DTNB DTX3 DUSP15 DUSP6 DYNC2H1 DYNC2LI1 DYNLL2 DYRK1A DYRK1B DZIP1L E2F3 EBF3 ECE1 EFEMP2 EFHC1 EFR3B EFS EGFL8 EGLN1 EHBP1L1 EHF EIF4A2 ELAPOR2 ELF2 EMILIN1 EMILIN2 EML6 EMP2 ENO3 ENTPD4 EPB41 EPB41L1 EPB41L3 EPB41L4A EPC1 EPC2 EPG5 EPHB3 EPHB6 EPHX2 EPS15L1 ERBB2 ERBB3 ERC2 ERCC1 ERCC6 ERF ESRRG ETV1 EXD2 EXOC3 EXOC4 EXPH5 EZH1 FAM110B FAM110D FAM120AOS FAM120B FAM13B FAM161A FAM167B FAM168A FAM174B FAM184A FAM227A FAM228B FAM229B FAM234A FAM3B FAM89B FANCL FARP1 FAT1 FAT3 FAXDC2 FBLN2 FBLN7 FBN3 FBRS FBXL13 FBXL20 FBXO3 FBXO46 FBXW11 FBXW4 FBXW8 FCHO2 FCHSD2 FER FERMT1 FGD4 FGF10 FGFR3 FGGY FHIP1A FHIP1B FHIT FIG4 FIGN FILIP1 FKBP10 FLNC FLRT2 FMO5 FN1 FNDC3A FNDC5 FNIP2 FOXA2 FOXC2 FOXF2 FOXI2 FOXJ1 FOXL1 FOXP1 FOXP4 FRAT1 FRMD6 FRS3 FSD1L FSIP2 FSTL1 FXYD6 FYN FZD1 FZD4 FZD5 FZD6 GAA GABBR1 GAL3ST3 GALC GALNT2 GALNTL6 GALT GAS2 GATA4 GATA5 GBE1 GCNT2 GDF11 GDF6 GDPGP1 GKAP1 GLCCI1 GLDN GLI1 GLI3 GLIS2 GNG13 GNG8 GOLGA8B GOLIM4 GPATCH2 GPC2 GPCPD1 GPR153 GPR162 GPR173 GPR183 GPR20 GPR37 GPRASP2 GPRIN2 GPSM1 GRB14 GREB1L GRIA3 GRIK5 GRIN2C GRK4 GRK5 GRM3 GSTA4 GSX2 GTF2I GTF2IRD1 H1-0 H3-3A HACE1 HAND2 HAPLN3 HBP1 HCN1 HDAC11 HDAC5 HDAC6 HDAC9 HECTD2 HECTD4 HEG1 HEMK2 HERC4 HEXIM1 HEY1 HEYL HHIPL1 HIBCH HIF3A HIPK2 HIPK3 HIVEP2 HLCS HLF HMBOX1 HMCN1 HMGA2 HMGB2 HMGCLL1 HMGN3 HOMER3 HOMEZ HOOK1 HS2ST1 HTR4 HYKK ICA1L ID3 ID4 IDUA IER5L IFT140 IFT172 IFT27 IFT43 IFT81 IGDCC4 IGF2BP3 IGSF9 IKZF2 IKZF4 IL11RA IMMP1L IMMP2L INAFM2 ING4 INSIG2 INTS6L INTU IQGAP2 IQSEC2 IRAG1 IRF2BP2 IRF6 IRX1 IRX2 IRX3 IRX5 ISL1 ISYNA1 ITPR1 ITSN1 JAG1 JAM2 JARID2 JMJD1C JMY JUP KALRN KANK1 KANSL1L KAT6B KATNBL1 KBTBD3 KCNA5 KCNAB1 KCNB2 KCNC3 KCNH6 KCNN1 KCNT2 KDM1B KDM3A KDM4A KDM4B KDM5B KDM6A KDM7A KHDRBS2 KHNYN KIAA0232 KIAA0319L KIAA1549 KIDINS220 KIF12 KIF13A KIF26B KIZ KLF12 KLHDC2 KLHDC9 KLHL13 KLHL14 KLHL24 KLHL28 KLHL3 KMT2C KMT2E KMT5C KRCC1 KY L3MBTL1 LAMA1 LAMB2 LANCL1 LCA5 LCORL LFNG LGALSL LGI4 LHFPL1 LHFPL2 LHPP LHX2 LIAT1 LIPE LIX1 LMBRD2 LMF1 LMO4 LMOD1 LMTK2 LNPEP LNX1 LOXL2 LPCAT4 LPIN2 LPP LPXN LRBA LRCH2 LRCH3 LRCH4 LRFN1 LRIG2 LRP12 LRP1B LRRC20 LRRC24 LRRC37B LRRC4 LRRC49 LRRC4B LRRIQ1 LRRTM1 LRRTM4 LTA4H LTBP1 LTBP3 LTBP4 LUC7L3 LYPD6 LYPLAL1 LYST MACROD1 MAGEF1 MAGI1 MAML3 MAN2A2 MAP1A MAP2K5 MAP2K6 MAP3K1 MAP3K12 MAPK10 MAPK8IP3 MARCHF9 MAST3 MATCAP1 MBD5 MBNL1 MBOAT1 MBTD1 MCF2L MDK MECOM MED12 MED12L MEF2A MEF2C MEIS1 MEIS2 MEIS3 METRN METRNL METTL21A MFAP2 MGAT3 MGAT4A MGMT MICALL2 MID1 MIMS2 MINK1 MLLT3 MLLT6 MLXIPL MMP11 MMP15 MN1 MNS1 MOB3B MOK MORN4 MOV10 MOXD1 MPC2 MPDZ MPND MPPED2 MRAP2 MRAS MSANTD4 MSH5 MSRA MSRB3 MTHFD2L MTMR3 MTURN MVB12B MXD3 MXD4 MXRA8 MYBPC1 MYCL MYEF2 MYO18A MYO6 MYO9A N4BP2L1 NADK2 NAGS NAPEPLD NAV1 NBEA NBEAL1 NBPF1 NBR1 NCAM2 NCOA6 NDE1 NDFIP1 NDST2 NDUFS4 NEDD4L NEIL3 NEK1 NEK11 NELL2 NEMP1 NEO1 NETO1 NEURL1B NEXN NFAT5 NFATC4 NFKBIL1 NFKBIZ NFYA NHS NID1 NINJ1 NINL NIPSNAP1 NIPSNAP3A NISCH NIT1 NKIRAS1 NKX2-2 NKX3-1 NLGN3 NLK NMNAT1 NOTCH2 NOTCH3 NOVA1 NPAS1 NPTN NPY5R NR1D1 NR2F1 NR2F2 NREP NRIP1 NRTN NRXN1 NSMCE1 NSUN7 NTF3 NTF4 NTNG1 NUCB1 NUCB2 NUDT19 NUDT7 NUMA1 NUMB NUP210 NUP62CL NYNRIN OAZ2 OBSCN OCLN ODAD3 OFD1 OGDHL OGT OLFML2B ONECUT1 ORMDL3 OSBPL10 OSR1 OTUD7B OXR1 P4HA1 P4HA2 P4HTM PAAF1 PABPC5 PACRG PACS2 PAFAH1B3 PAFAH2 PAIP2B PALM2AKAP2 PAM PAN2 PANX2 PAQR7 PARD3B PARP8 PAX3 PBLD PBX1 PBX3 PBXIP1 PCBP4 PCDH17 PCDH7 PCDH9 PCDHB2 PCED1A PCLO PCM1 PCMTD1 PCOLCE PCSK4 PDCD4 PDE1B PDE4D PDGFC PDGFD PDGFRA PDIK1L PDK2 PDLIM5 PDLIM7 PDPR PDSS2 PDX1 PDZRN3 PEMT PEX6 PFKFB3 PFKFB4 PFKM PGAP3 PGF PGM1 PGM5 PHC3 PHF21A PHF6 PHKA1 PHKA2 PHLDB1 PHLDB3 PHOSPHO2 PHTF1 PHYHD1 PICK1 PIGF PIGV PIK3C2B PIK3R3 PINK1 PJA2 PLA2G6 PLAG1 PLAUR PLCB1 PLCE1 PLCH1 PLCL2 PLD3 PLEKHA1 PLEKHA5 PLEKHH1 PLEKHH3 PLEKHM3 PLGLB2 PLN PLOD1 PLOD2 PLP1 PLPPR1 PLPPR3 PLPPR4 PLXNA3 PLXNC1 PM20D2 PMFBP1 PMVK PNISR PNKD PNOC PNPLA8 PNRC1 POLI POLR3GL POMGNT1 POPDC1 POPDC3 POU6F2 PPARA PPARGC1A PPCDC PPIL6 PPIP5K1 PPM1J PPP1CB PPP1R12A PPP1R13B PPP1R1A PPP1R3E PPP2R3A PPP4R4 PRDM1 PRDM11 PRDX1 PRDX2 PRELID2 PREPL PREX2 PRKACB PRKAG2 PRKCE PRKCH PRKD1 PRKG1 PRMT2IP PROS1 PROX1 PRPSAP2 PRRT2 PRRX2 PRSS23 PRTFDC1 PRUNE2 PSAP PSEN1 PSME1 PTBP2 PTEN PTER PTGIS PTGR2 PTGR3 PTMS PTN PTP4A3 PTPN13 PTPN5 PTPRK PTPRS PTPRZ1 PURB PURG PUS10 PWWP2A PYGM QKI QRFPR R3HDM2 RAB3C RAB3IP RAB40B RABGAP1 RABGAP1L RAD51B RALGAPA1 RALGDS RANBP17 RARB RBFOX2 RBM12B RBM20 RBM24 RBM4B RBMS3 RC3H1 RCOR3 RCSD1 RECK REPS2 RFTN1 RFX3 RFX6 RFXANK RGS16 RHOBTB1 RHOT1 RHOU RHOXF1 RHPN1 RIC8B RICTOR RILPL1 RIMKLB RIT1 RMND5A RND1 RND2 RNF146 RNF152 RNF157 RNF180 ROGDI RPRD2 RSF1 RTN3 RUNX1T1 S1PR2 SALL2 SAMTOR SASH3 SATB1 SBK1 SCAI SCAND3 SCMH1 SCML2 SCNN1D SCRN2 SDC2 SDC3 SDCCAG8 SDK2 SDSL SEC14L1 SEC31B SEMA3A SEMA4B SEMA6A SENP7 SENP8 SERPINF1 SERPING1 SERPINI1 SESN3 SFRP1 SFRP5 SGCA SGPP2 SH2B1 SH2B2 SH3GLB1 SH3GLB2 SH3KBP1 SH3YL1 SHC2 SHD SHF SHISA2 SHROOM2 SIAH3 SIK2 SIRAL2 SIRPA SIX1 SIX4 SIX5 SKIDA1 SLAIN1 SLC12A6 SLC16A12 SLC16A14 SLC16A9 SLC19A3 SLC22A17 SLC25A27 SLC25A36 SLC27A1 SLC29A3 SLC29A4 SLC2A10 SLC2A11 SLC2A12 SLC30A3 SLC35D1 SLC35F1 SLC38A11 SLC4A5 SLC7A2 SLC9A7 SLCO1A2 SLCO3A1 SLITRK5 SLX4IP SMAD9 SMARCA1 SMARCC2 SMARCD3 SMIM10L2A SMIM14 SMIM19 SMO SMTN SMTNL2 SMYD3 SNCA SNTA1 SNTB1 SNX14 SNX21 SOBP SOCS5 SORBS1 SORBS2 SORT1 SOS1 SOS2 SOX4 SP4 SPA17 SPAG17 SPATA13 SPATA17 SPATA7 SPEF2 SPEG SPG11 SPINK5 SPMAP2 SPOCK3 SPPL2B SPSB3 SPTBN1 SRR SRSF5 SSBP2 SSX2IP ST3GAL6 ST6GAL2 ST7 STAG3 STAMBPL1 STAT1 STAT2 STAT4 STAU2 STC2 STK33 STMN1 STON1 STOX1 STOX2 STPG2 STRA6 STRADA STRIP2 STX16 SULT1C2 SUN2 SUPT3H SUSD6 SYNE2 SYNGAP1 SYT11 SYTL3 TACC2 TADA3 TAPT1 TAX1BP3 TBC1D30 TBC1D5 TBR1 TBX1 TBX2 TBX5 TCAF1 TCEA2 TCF7L2 TCP11L2 TDRD3 TEF TESK2 TET2 TEX2 TFDP2 TGFB2 TGIF2 THAP2 THAP6 THBS3 THNSL1 THNSL2 THRA TIA1 TIPARP TIRAP TKFC TM7SF3 TMCC2 TMEM101 TMEM106B TMEM107 TMEM116 TMEM132C TMEM141 TMEM143 TMEM14A TMEM168 TMEM169 TMEM170B TMEM187 TMEM198 TMEM218 TMEM234 TMEM245 TMEM266 TMEM45A TMEM50B TMEM62 TMEM63B TMEM8B TMEM94 TMIE TMTC1 TMX4 TNFSF14 TNFSF4 TNIK TNNI1 TNNT1 TNRC6B TNS3 TOM1L2 TOX TP53BP1 TP53I11 TP53INP1 TPM1 TPM2 TRABD2B TRAK1 TRANK1 TRAPPC11 TRAPPC6A TRERF1 TRIB1 TRIL TRIM2 TRIM45 TRIM46 TRIM52 TRIM59 TRIM9 TRIQK TRPC1 TRPM3 TRPV1 TSC22D1 TSC22D3 TSHZ2 TSPAN15 TSPOAP1 TSPYL2 TSPYL4 TST TSTD2 TTBK2 TTC14 TTC28 TTC33 TTC39C TTC6 TTC8 TTLL1 TTLL7 TUBA1A TVP23A TWIST1 TXNDC16 TXNIP TYRO3 UACA UBA1 UBE2H UBTD2 UCP2 UGGT2 ULK1 UNC119B UNC5CL UNK USP13 USP20 USP27X USP28 USP34 USP4 USP49 UTRN VCAN VEGFA VIL1 VIPAS39 VLDLR VPS13A VPS13B VPS13C VPS37D VPS39 VPS45 WASL WBP1 WDR19 WDR31 WDR54 WDR6 WDR86 WDTC1 WFIKKN1 WHR1 WIPF3 WSB1 WWOX XKR5 XPA XRRA1 XYLT2 YAP1 YPEL1 YPEL2 YPEL3 ZBED5 ZBTB12 ZBTB16 ZBTB20 ZBTB25 ZBTB26 ZBTB37 ZBTB41 ZBTB5 ZBTB8B ZC2HC1A ZC3H6 ZC4H2 ZDBF2 ZDHHC15 ZDHHC22 ZER1 ZFHX2 ZFHX3 ZFP14 ZFP2 ZFP36L2 ZFP41 ZFP62 ZFP90 ZFPM2 ZFTRAF1 ZFYVE9 ZHX1 ZKSCAN1 ZKSCAN8 ZMAT1 ZMIZ2 ZMYM3 ZMYND11 ZNF148 ZNF160 ZNF177 ZNF184 ZNF219 ZNF276 ZNF280D ZNF292 ZNF333 ZNF385A ZNF385D ZNF428 ZNF445 ZNF462 ZNF483 ZNF484 ZNF503 ZNF516 ZNF518A ZNF554 ZNF558 ZNF566 ZNF582 ZNF594 ZNF599 ZNF608 ZNF610 ZNF629 ZNF644 ZNF704 ZNF711 ZNF740 ZNF780B ZNF784 ZNF827 ZNF839 ZNF860 ZNF862 ZSCAN18 ZSCAN23 ZSCAN30 ZSCAN31 ZSCAN9 ZSWIM4

Column: 44318_2025_409_MOESM3_ESM.xlsx-regulonTargets-FOXP4
Genes (111): ABCA1 ADAMTS10 ADGRG1 AFF3 ANKS1B APLP1 ARHGEF2 BMF C2CD2L CADM4 CAPN6 CD82 CDH6 CER1 CGN CHGA CHRM1 CNBD1 CNTN1 CNTNAP4 COL2A1 CXCL12 CYP1B1 DAPK1 DCAF5 DHRS3 DIP2C DMD EFNA1 ERBB4 EXTL1 FAM107A FAM124A FAM222A FGD4 FN1 FOXE1 FOXO1 FOXP4 FRMD6 FRY FZD8 GALNT5 HDAC4 HDAC5 IGLON5 IHH IKZF2 ITPR1 KANK1 KCNG2 KCNJ8 KIAA1217 KLHL24 LHX1 LMO1 LRRC8B LRRN1 MAMLD1 MOXD1 MVB12B MYB NFATC4 NR1D2 NT5DC3 NTN1 NTN4 OLFM1 OSBPL3 PAX6 PDGFA PGF PHF24 PLA2G7 PLCE1 PLPPR1 PLPPR2 PPEF1 PPT2 PRELP PRICKLE2 PRKD1 PRRT1 RAB33A RALGDS RARB RGCC RNF152 SATB1 SCN3B SEMA3F SHF SKAP1 SLC12A5 SLC37A2 SMOC1 SOX4 SOX8 SPOCK2 SULF2 TAB3 TCAF1 TIGD6 TMPRSS6 TNFRSF19 TSHZ2 TTC39C ULK1 UPK2 VIL1 ZBTB16

Column: 44318_2025_409_MOESM3_ESM.xlsx-regulonTargets-FOXQ1
Genes (25): ABCC3 ADH4 BFSP1 BHLHE22 C8A CAMK1D CCDC146 FOXI1 FOXQ1 GREM2 IGFBPL1 KCNK12 KCNK13 MNX1 MUSK NHS NRL RTN4R SERPINA4 SLC15A2 SLC30A10 SLCO5A1 SSTR2 TSPEAR ZNF165

Column: 44318_2025_409_MOESM3_ESM.xlsx-regulonTargets-GABPB1
Genes (62): ABHD14B ACVR1 ADAM23 ALB ARMC12 ASPRV1 ATE1 BBS7 BNIP2 C1QTNF3 CCL28 CEP131 CKAP5 COG2 CWC22 CYP2C8 DNAJC14 DNPEP DPP6 DZIP3 EBPL EDRF1 EED ENTPD1 EPPK1 FAM135A FAM178B FAM53B FBXO32 GABPB1 GATAD1 GLTP GMCL1 GRIN2D HECA INIP LHCGR LIN9 LIPT1 LSM6 MED15 MIOS MRM1 NAGLU NFE2 PLCH1 PLEKHG1 PRR16 RABGAP1L RARB RASGRF2 RNF157 SACK1D SLC25A11 SLC25A19 SNW1 SULF2 UBN2 UTP23 VWC2L WDR25 WDR89

Column: 44318_2025_409_MOESM3_ESM.xlsx-regulonTargets-GATA1
Genes (14): CA3 CACNG8 CHST1 GATA1 KCNA1 MYBPC2 NELL1 NOS2 RGS20 SFMBT2 SOX10 TNFRSF8 TRAF1 ZNF396

Column: 44318_2025_409_MOESM3_ESM.xlsx-regulonTargets-GATA2
Genes (54): ACE ADAMTS13 ADAMTS2 ADAMTSL2 ADCYAP1 ALDH1A3 ANO1 AQP5 BAMBI CALB2 COL26A1 CPA3 CTNND2 DCLK3 DOK4 DSG1 FABP5 FGF19 FGF3 FOXF1 GADD45G GATA2 HAND1 HOXB2 HOXB6 HOXB8 ID2 KLF13 LHX8 LRRC32 MAPT MARK1 MBL2 MMP28 NAV2 OAF P2RY6 PER3 PID1 PLPPR5 PRKCE RGS13 SATB2 SEMA6A SLC12A3 SLC32A1 SNPH SRRM4 TBX3 TNFSF9 TRPV2 TSLP WBP1L ZFP92

Column: 44318_2025_409_MOESM3_ESM.xlsx-regulonTargets-GATA3
Genes (310): ACY3 ADAMTS19 ADAMTSL2 ADD3 ADGRG6 AGRN AKAP7 ANXA9 AP1S3 APELA ARFGEF3 ARHGAP18 ARHGAP24 ARHGAP8 ARHGEF19 BAMBI BCL6 BEX5 BFSP1 BLACAT1 BMP8A C14orf93 C17orf58 C19orf81 C1GALT1 C5 CADPS2 CAMK2N1 CAPN13 CAPN6 CARMIL3 CATSPERG CCR1 CD24 CD274 CDC50B CDH1 CDH20 CDH6 CFAP221 CFAP91 CGN CHRDL2 CHST6 CLCF1 CLDN6 CLDN7 CLEC2A CLEC6A CMTM8 CNGA1 CNKSR2 CNNM2 CNTN3 COL19A1 COL4A5 COL4A6 CRB3 CRTAC1 CRYM CTSL CXCR4 CYP1B1 CYP39A1 CYSLTR2 DHRS3 DIO2 DLK1 DMD DNAJC22 DNMBP DPP6 DTX4 E2F2 EDN1 EFNA1 EFNA5 EGLN3 ELAPOR1 EMILIN3 EML5 ENPP5 EPCAM EPM2A ERBB3 ERRFI1 ESRP1 ESRP2 EXOC6 EXPH5 F3 FAM131B FAM163B FAM184A FAM3B FAM78B FBLN2 FBP1 FCRL6 FEZF2 FGD6 FGF16 FGF19 FHDC1 FILIP1L FOXA2 FOXF1 FOXI3 FRMD4A FRY FTCDNL1 FZD1 GADD45G GAL3ST1 GALNT7 GAS2 GAS6 GATA2 GATA3 GGACT GIN1 GJB4 GJB7 GLB1L2 GLYATL1 GNA14 GPRC5A GRHL2 GSTA2 H2AP HAPLN3 HECW1 HECW2 HES1 HESX1 HHEX HHIP HIP1R HNMT HOXA9 HOXB6 HOXC10 HOXC4 HOXC9 HPN HPX HS3ST1 HS6ST3 HSD11B2 HTR1F ID1 ID2 ID4 IFI6 IGFBP4 IHH IKZF2 INA IRAK3 ISL1 ITGA2 ITGB8 JPH3 KBTBD11 KCNK1 KCNK10 KIAA0040 KIAA1217 KIF12 KIT KITLG KLK10 KLK12 KLK8 LCP2 LFNG LGI2 LINGO2 LRRC4C LRRN1 LYPD6B LZTS3 MAL2 MAML3 MARCHF2 MBP MEIOC MFSD6L MPZ MTERF4 MUC6 MXI1 MYO5B NAV2 NEDD9 NKX2-1 NKX2-3 NKX2-8 NOSTRIN NPC1L1 NRARP NUP210 NXPH3 OCLN OVOL2 PAPLN PAQR5 PAQR9 PAX1 PAX9 PCDH20 PCSK2 PDE11A PGF PLK2 PLPP3 PLPPR1 PLXNB1 PPL PPM1H PRICKLE2 PROM1 PRR36 PTGDR PTHLH PTPN3 PTPN5 RAPGEF5 RASSF10 REV3L RFX2 RGS14 RGS6 RIPPLY3 RNF152 ROR1 RTN1 RYR3 SAMD14 SCN1B SCN7A SCNN1A SDR9C7 SEL1L3 SEMA3D SEMA6A SERTAD4 SEZ6L SGSM1 SH2D4A SHE SKOR1 SLAIN1 SLC12A5 SLC29A1 SLC4A10 SLCO4A1 SMAD7 SMAD9 SNED1 SNPH SNX22 SORL1 SOX3 SPOCK2 SPRED3 SRGN SST ST8SIA2 SUSD4 SYT7 SYTL5 TBX3 TCEANC TFAP2A THRB TMC5 TMEM100 TMEM125 TMEM178B TMEM187 TMEM238 TMPRSS2 TMPRSS4 TNFRSF19 TPD52L1 TPPP3 TRABD2A TRIM45 TRPC4 TRPC5 TRPM6 TTC3 TXK UGT8 UQCRHL UST VAX1 VEGFA VIL1 VTCN1 VWA5B2 WFDC2 WNT16 WWC1 XKRX YPEL1 ZBTB16 ZNF232 ZNF438

Column: 44318_2025_409_MOESM3_ESM.xlsx-regulonTargets-GATA4
Genes (874): AACS AASS ABCA1 ABCG4 ABHD13 ABLIM1 ACADVL ACHE ACKR3 ACOT11 ACSF2 ACTA2 ACTC1 ACTN4 ADAMTS10 ADAMTS14 ADAMTS6 ADAMTS7 ADAMTS8 ADAMTSL3 ADCY6 ADCYAP1 ADGRB2 ADGRE5 ADGRL1 ADGRL3 ADORA1 ADSS1 AFF2 AGPAT1 AJAP1 AKR1A1 AKR1B1 ALKBH5 ALX4 AMHR2 AMIGO2 ANKRD13B ANKRD16 ANKRD34A ANKS1B ANO8 APBB1 APCDD1L AQP3 ARAP2 ARHGAP22 ARHGAP31 ARHGEF28 ARHGEF9 ARID5B ARMC2 ARMCX4 ARMCX6 ARNT2 ARPP21 ARSB ARSI ARSJ ASAP1 ASPNAT ASPRV1 ASTN1 ATL2 ATP1A3 ATP1B2 ATP2A2 ATP2A3 ATP2B4 ATP6V0A1 ATP8A2 ATXN1 ATXN7L1 AXL B3GALT5 B3GNT2 BACH2 BAZ2B BCL2L11 BCOR BEX1 BEX2 BID BMF BMP10 BMP2 BMP5 BMP7 BTG1 C1QL1 C1QL2 C1orf21 C1orf54 C2CD2L C3orf70 C6orf132 C6orf141 CA11 CABLES2 CACNA1D CACNA1E CACNA1H CACNB3 CADM4 CAMK2A CAMK2N2 CAND2 CAPZA2 CASP6 CASZ1 CBFA2T2 CBFB CBX8 CCDC107 CCDC149 CCDC3 CCDC60 CCDC8 CCDC80 CCDC88A CCL21 CCNYL1 CD200 CD9 CDC42EP5 CDCA7L CDH2 CDIN1 CDKN1B CDKN2B CELF2 CELF4 CEP41 CFAP221 CFTR CHL1 CHRM2 CIRBP CISH CITED1 CKB CLCN3 CLCN4 CLIP1 CLK4 CLSTN2 CLVS2 CMYA5 CNN1 CNTFR CNTNAP1 COL14A1 COL18A1 COL1A1 COL4A5 COL6A1 COL8A1 COLGALT2 CPE CPEB4 CPNE2 CPNE4 CPNE7 CREB5 CREBL2 CREM CRHR2 CRTC2 CRTC3 CSDC2 CSRNP3 CSRP2 CTNNA2 CTNNA3 CTSB CTTNBP2 CTTNBP2NL CXCL12 CXCL14 CYP26A1 CYRIA DAAM2 DAB1 DACH1 DACT3 DCHS1 DCLK2 DCUN1D3 DCX DDIT4 DENND1A DENND1B DENND2A DENND4A DENND4C DENND5B DES DGKI DHRS9 DIP2C DIXDC1 DLG4 DMD DMTN DNAJB2 DNAJB5 DNAJC6 DNM1 DOK4 DPF1 DPF3 DPP10 DPYSL3 DPYSL5 DRC12 DRC8 DSEL DTNA DUSP16 DUSP4 DUSP5 DUSP6 DYNLT1 EDA EDNRA EFNA5 EFR3B EFS EHBP1L1 EIF4A2 ELAPOR2 ELAVL2 ELMO2 EMX2 ENAH ENG ENGASE ENO3 EOMES EPB41L1 EPB41L3 EPHA2 EPHB3 EPS8 ERAS ERC2 ERCC1 ERCC4 ERF ESRRG ETV1 EXOC6 EXTL3 EZR FADS3 FAM131B FAM149A FAM168A FAM20A FAM222A FAM24B FAT1 FAT3 FBLN2 FBXL17 FBXL7 FBXO25 FBXO32 FER FERMT2 FGF13 FGF6 FGF8 FIGN FILIP1 FKBP5 FLRT2 FNDC3A FNDC3B FNIP2 FOXJ2 FOXN4 FOXO6 FOXP1 FOXP4 FOXQ1 FRMD4B FSD1L FXYD7 FZD1 FZD7 FZD8 GAB2 GAB4 GABRA2 GABRB3 GATA4 GATA5 GATA6 GATM GBE1 GDAP1L1 GDF11 GDI1 GJD3 GKAP1 GLIS1 GLIS2 GLIS3 GNG2 GNG8 GPATCH2L GPC2 GPD2 GPM6B GPR162 GPR37 GPRASP1 GPRASP2 GPRIN3 GRB10 GREB1 GRIA3 GRM2 GRP GSE1 GUCY1A2 H1-0 H1-10 HAND2 HAS1 HCN1 HCN4 HDAC5 HECTD4 HEG1 HERC1 HERC3 HEY1 HIPK2 HIPK3 HIVEP2 HMBOX1 HOMER2 HOMER3 HOXC5 HPCAL1 HS2ST1 HS6ST1 HSPB1 HTR4 ID2 IER5L IFNAR2 IGF1R IGFBP5 IKZF4 INHBA INPP1 INPP5A INSIG2 INTS6L IRAG1 IRF2BPL IRX3 ITGA3 ITGA9 JAG1 JAK2 JPH2 JPH4 JUN JUP KAZN KCNA5 KCNH2 KCNH8 KCNJ3 KCNK5 KCNK6 KCNMA1 KCNN3 KCNT2 KCTD8 KDM4C KDM6A KEL KIAA0232 KIDINS220 KIF13A KIF21B KIF26B KIFC3 KLF12 KLF14 KLHDC8A KLHDC8B KLHL2 KLHL21 KLHL24 KNDC1 KRT14 LAMA1 LASP1NB LDB2 LDLRAD4 LGI2 LGI4 LHCGR LHX2 LIPE LITAF LMO4 LMOD1 LMTK2 LOXL3 LPCAT4 LPP LRCH2 LRCH4 LRFN1 LRP12 LRP1B LRRC20 LRRC3B LRRC4B LRRC8B LRRTM1 LRRTM3 LTBP3 LYPD1 MACIR MAGI2 MAML3 MAMLD1 MAN1A1 MAN2A2 MAP1A MAP3K1 MAP3K12 MAP7D1 MAPKAPK2 MAPKAPK3 MAPRE2 MAPRE3 MARCHF10 MARCHF11 MARCHF3 MATN3 MB21D2 MBD5 MBNL3 MCC ME2 MECP2 MEF2A MEF2C MEF2D MEIS2 MEIS3 METRN METRNL MEX3B MFAP4 MGAT3 MGST3 MICAL2 MIDN MITF MLLT3 MLLT6 MMD MMP15 MORN4 MOXD1 MPDZ MRAS MSANTD4 MSRB3 MTURN MVB12B MYCL MYEF2 MYL9 MYO18A MYOCD MYRF MYRFL NAB1 NANOS1 NCALD NCCRP1 NDFIP1 NDRG4 NDUFAF3 NEBL NECTIN3 NEDD1 NEDD4L NETO2 NEURL1 NEURL1B NEXN NFASC NFIA NFIB NFIC NKX6-1 NLGN3 NOS3 NPAS1 NPY5R NR2F1 NR2F2 NREP NRP1 NT5C3A NT5DC3 NTF4 NTN4 NTRK1 NYAP1 NYNRIN OBSCN OLFM1 OLFML3 OSR1 OTUD7B P2RX6 P2RY14 PAM PANX2 PAPPA PBK PBX3 PCBP4 PCDH18 PCDH9 PCLO PCSK6 PDE3A PDE4D PDHA1 PDK1 PDLIM3 PDLIM5 PDRG1 PDZRN3 PEMT PER1 PEX2 PFKFB3 PFKM PHF2 PHF21A PHF24 PHKA1 PHLDB1 PIM3 PKDCC PKIA PKIG PLAC1 PLCD1 PLCE1 PLCH1 PLCL2 PLCXD2 PLD1 PLEKHA2 PLEKHA5 PLEKHO1 PLK3 PLPPR3 PLXNA4 PMEPA1 PNOC POPDC1 POU3F1 PPIP5K1 PPM1J PPP1R12A PPP1R13B PPP1R13L PPP1R14A PPP1R1A PPP1R3F PRDM8 PRDX1 PRELP PRKCB PROSER2 PROX1 PRRT1 PRUNE2 PSD3 PSEN2 PTBP2 PTGR1 PTP4A3 PTPRD PTPRE PTPRK PTPRM PTPRT PURG QKI QRFPR RAB33A RAB3C RAB3IL1 RAB3IP RAB6B RABGAP1L RADIL RALGDS RAP1GAP RARA RASAL1 RASD1 RASGEF1B RASL12 RASSF5 RBFOX2 RBM20 RBM24 RBM38 RBMS3 RBPMS2 RCAN2 RCSD1 RELN REPS2 RGS17 RHBG RHCE RHOBTB1 RHOBTB2 RHOBTB3 RIC8B RIMS4 RND1 RND2 RNF150 RNF180 RNF208 RNF38 ROBO2 ROGDI ROR2 RRAGD RSPO1 RSPO4 RUNX1T1 RXRG RYR2 S1PR1 SAMD11 SAMTOR SARDH SARM1 SCN3B SDSL SELL SELP SEMA5A SERPINF1 SERPING1 SERTAD2 SETD1B SFRP1 SGK1 SGPP2 SH2B1 SH2B3 SH3GL2 SH3GLB1 SHANK1 SHB SHD SHISA2 SHISA3 SIRAL2 SIRPA SIX2 SKIDA1 SKIL SLC15A2 SLC16A12 SLC19A3 SLC22A17 SLC25A11 SLC25A12 SLC25A4 SLC30A4 SLC35F3 SLC4A11 SLC6A1 SLC6A12 SLC6A15 SLC9A7 SLCO2A1 SLF2 SLITRK4 SLK SMAD2 SMAD6 SMAD7 SMARCD3 SMIM1 SMTNL2 SMYD1 SNAP25 SNCA SOBP SOD2 SORBS1 SOST SOX17 SOX4 SOX8 SP4 SPACA6 SPATA13 SPEG SPN SRF SSBP2 ST3GAL2 ST7 ST8SIA1 ST8SIA4 STAMBPL1 STARD8 STAT1 STAT3 STC2 STK26 STK3 STK33 STOX2 STRA6 STRIP2 STRN STX12 STX16 SULF1 SUSD3 SVIL SYNDIG1 SYNE1 SYNE2 SYNGAP1 SYNGR3 SYNPO SYT10 SYT11 SYT3 TACC2 TBKBP1 TBX18 TBX2 TBX5 TCEAL1 TCEAL7 TDRD3 TDRD7 TEAD3 TEKT2 TESC TEX2 TGFB2 TGFB3 THBS1 THRA THSD7A TIAM2 TIMP2 TINAGL1 TIPARP TLE2 TLE6 TMEM150C TMEM178A TMEM179 TMEM200C TMEM47 TMEM59L TMEM65 TMEM98 TMTC1 TMTC2 TNFRSF12A TNNI1 TNS1 TP53BP1 TP53BP2 TPM1 TPM2 TRABD2B TRAF5 TRH TRIB1 TSHZ2 TSKU TSPOAP1 TSPYL4 TTC9 TUBA1A TVP23A TWIST1 UBXN10 UGP2 UNC5B UNC5C USH1G USP2 UVRAG VAMP2 VASH1 VCAN VEGFC VIPR2 VLDLR VRTN VSNL1 WASF1 WFIKKN1 WIPF3 WNT2 WNT2B WT1 XIRP1 XPR1 XYLT1 YAF2 YPEL1 ZBED3 ZBTB20 ZBTB7C ZCCHC24 ZDHHC14 ZDHHC2 ZDHHC21 ZEB1 ZFHX2 ZFHX3 ZFPM2 ZHX1 ZHX2 ZMAT4 ZMIZ1 ZMIZ2 ZMYM3 ZNF12 ZNF219 ZNF292 ZNF316 ZNF385A ZNF385B ZNF503 ZNF512B ZNF558 ZNF569 ZNF608 ZNF648 ZNF697 ZNF703 ZNF711 ZNF770 ZNF827 ZSCAN9 ZSWIM4 ZSWIM5

Column: 44318_2025_409_MOESM3_ESM.xlsx-regulonTargets-GATA5
Genes (66): ADGRL3 APOLD1 ASIC4 ATP10D AXL BMF CBFA2T3 CDC42EP5 COL4A4 CYP46A1 CYRIA DACT3 DDIT4 DNMT3A DRC12 EVA1C FAM178B FOXF2 FOXP1 FXYD6 GABRA4 GALNT16 GATA5 GJA5 GLIS2 GOLGA7B ID2 ID3 IER5L INPP1 KCNK6 KCTD8 KEL LHX2 LOXL3 MEIS1 MEIS2 MEIS3 MPDZ MYO16 NECTIN1 NFATC1 PLCD1 PRELP RASGEF1B RELN RFX3 RUNX1T1 SAMD11 SELL SLC18A2 SMAD6 SNCAIP SOST SPTSSB TBC1D30 TBX2 TBX5 TGFB3 TTC6 UNC5B UNCX VEGFA WIPF3 ZFPM2 ZNF804B

Column: 44318_2025_409_MOESM3_ESM.xlsx-regulonTargets-GATA6
Genes (402): ABHD13 ABHD6 ACSL1 ACVR2B ADAMTS19 ADAMTS7 ADGRV1 AEBP1 AGA AGBL5 AKAP7 ANK3 ANKRD12 ANKRD46 ANKRD63 ANTXR2 ARHGAP44 ARHGAP6 ARHGEF12 ARHGEF9 ARID4B ARL4D ARRDC4 ARSA ARVCF ASH1L ASPHD2 ASTN1 ASXL3 ATAD1 ATF7IP2 B3GALNT1 B4GALT4 BCL7A BCO2 BCOR BEND5 BMF BNIP3L BTBD3 C19orf12 C1RL C8orf88 CAMK1G CAMSAP2 CASD1 CAV2 CBX8 CCDC122 CCDC141 CCDC171 CCDC57 CD248 CD55 CD72 CD82 CDIN1 CDKL5 CDO1 CDYL CELF2 CHD3 CHD9 CHIC2 CLGN CLIP1 CLK1 CLMB CNOT1 COBL COL11A1 COL25A1 COL2A1 CPEB4 CPXM1 CRAMP1 CRB2 CREB1 CREBRF CRY2 CTSB DACT3 DDIT4 DENND4C DIP2B DIXDC1 DMXL2 DNHD1 DNMT3A DOCK7 DSC2 DSP DTX3 EEPD1 EIF1B ELAPOR2 EMP2 ENTPD4 EPB41L3 EPHB2 EPHB3 ERCC4 ERRFI1 ESRRG EZH1 FAM174B FAM184A FAM78B FBLN2 FBN3 FBXL4 FBXO34 FGFRL1 FHIP1B FKBP7 FNDC5 FOXF1 FOXP1 FOXP4 FRAT2 FREM1 FRMD6 FXYD2 FXYD6 FZD4 FZD7 GABRB1 GALNT2 GARRE1 GAS2L3 GATA6 GLCCI1 GLI1 GLIS2 GOLGA8B GPC6 GPHN GPR173 GRIN2A GSDMB GSTA4 GYG2 GZF1 H1-0 HEBP2 HECTD2 HECTD4 HERC3 HES1 HIPK2 HOMER3 HOOK1 HOXB1 HOXB2 HYI ID4 IFT140 IFT81 IGFBPL1 IKBKB IMMP2L INTU IQGAP2 IRX3 IRX5 IVNS1ABP KANK4 KANTR KCNAB1 KDM4B KDM6B KIAA1217 KLF12 KLF3 KLHL25 KLHL27 KMT2E KRABD4 LAMA1 LAMC1 LCP1 LGR4 LHFPL1 LMBRD2 LPXN LRP2 MANBA MARK1 MB21D2 MCC MCF2L MEIS1 MEIS2 METRN METTL15 METTL25B MFGE8 MKRN2 MMP15 MOK MRAP2 MSI1 MYO6 N4BP2L2 NAALAD2 NARF NCOA3 NDUFS4 NECTIN1 NETO1 NFASC NFE2 NFKBIZ NFYA NHS NIPSNAP3A NLGN1 NOS1AP NPEPL1 NPHP3 NPR3 NREP NRXN2 NUMB OBSCN OCIAD2 OMA1 OR6A2 ORMDL3 OXR1 PAK6 PAM PANX2 PBLD PBX1 PBX3 PCED1A PDE1B PDE4D PDGFRA PDXP PDZRN3 PEAK1 PGAP2 PGF PHKB PIM3 PKIG PKP2 PLCB2 PLCE1 PLCH1 PLD1 PLEKHA6 PLEKHA8 PLSCR5 PLXNA3 PM20D2 POMGNT1 PPARG PPCDC PPIP5K1 PPM1L PPP1R1A PPP1R21 PPP1R26 PPP2R3A PPP3CC PRELID2 PREX2 PRICKLE1 PRKACB PRKD1 PRMT2IP PRR5L PTGIS PTHLH PTP4A3 PTPRT PTPRZ1 PTX3 R3HDM2 RAB3C RAB9B RAI1 RARA RARB RBM20 RBP1 RCOR2 RFX3 RGS13 RGS2 RGS20 RHOBTB1 RHOU RNF121 RNF38 ROBO1 RPRD1B RUNX1T1 SANBR SATB1 SCG5 SDCBP SERPING1 SFRP5 SH3RF2 SHC2 SIAH1 SIRAL2 SKIL SLC16A3 SLC25A36 SLC2A13 SLC4A7 SLCO1A2 SMAD6 SMAD9 SMOC1 SNX11 SOD3 SORL1 SOX4 SPATA13 SRI SRRM2 SSC4D ST3GAL2 ST3GAL6 ST6GAL1 ST8SIA1 ST8SIA2 STAT5B STC2 STX16 STX6 SYDE2 SYNE2 SYT10 TARBP1 TAS2R4 TBC1D5 TBC1D9 TBCK TEF TGIF2 THEM4 THRA TIPARP TMEFF1 TMTC1 TMTC2 TOB1 TOM1L1 TRABD TRERF1 TRPM7 TSPAN18 TTC28 TXNIP UBE2H UBE2W UBE4B UGGT2 ULK2 UNC13B UPF3B USP2 VIM VIPAS39 WASF1 WASL WDR31 WDTC1 XPR1 YJEFN3 YPEL2 ZBED5 ZBTB39 ZBTB4 ZC3H6 ZFC3H1 ZHX1 ZMIZ1 ZMYM2 ZNF148 ZNF180 ZNF267 ZNF280C ZNF292 ZNF397 ZNF503 ZNF532 ZNF584 ZNF606 ZNF609 ZNF644 ZNF711 ZNF76 ZNF800 ZSWIM4

Column: 44318_2025_409_MOESM3_ESM.xlsx-regulonTargets-GBX1
Genes (35): ABCC9 AMPH ARX ATP1A2 C1QL1 CALB1 CCER2 CHST8 CYP24A1 FGF14 GBX1 HRH1 LRRC7 MRGPRF MYOM3 MYT1 NXPH4 PCDH8 PDE4C RAB26 RAPGEFL1 RASGRP1 RHOV SEMA5B SLC28A3 SLC8A3 SSC5D STX1B TGFA TMEM132B TUBA4A UNCX VSTM2B WNT7B ZNF385B

Column: 44318_2025_409_MOESM3_ESM.xlsx-regulonTargets-GRHL1
Genes (207): ADAM28 AMOT ANKRD6 APBA2 AR AREG ARHGEF19 ARSG ASAH1 ASTN2 ATOH7 ATP8B1 BBOX1 BLACAT1 BMPR1B BNIPL BTC C1orf210 CA10 CACNA2D4 CADM3 CADPS2 CCDC146 CDC50B CDH1 CDS1 CELSR1 CGN CLDN10 CLDN4 CLDN7 CLDN9 CYP26C1 DBNDD1 DLX5 DMBX1 DMRT3 DNER DPP4 DPP6 EBF4 EFEMP1 EGFL6 EPCAM EPPK1 ERMP1 ERO1B ESRP1 EYA1 EYA2 FAAH FABP7 FAM107A FBN3 FGF5 FHDC1 FHIP1A FMN1 FMO5 FOXA2 FOXI2 FREM2 FRK FRS3 FZD3 FZD5 GABRG3 GALNT14 GFRA1 GHR GPC3 GPR137B GPR160 GRAMD1B GRHL1 GRHL2 HID1 HMCN1 HMX3 HSPA12A IGSF21 IGSF9 IKZF2 IL12A IL18 IL6 IRS4 KAZALD1 KCNC3 KCNJ15 KCNJ2 KCNJ6 KIAA1217 KIF19 KLF4 LAG3 LGI1 LINGO3 LMTK1 LSAMP LYPD2 MAL2 MARVELD2 MARVELD3 MATK MFSD6L MOB3B MPPED1 MPZL2 MUC15 MYF6 MYO5B MYO5C NALCN NKX2-3 NOTCH3 OCLN OLFML2B OSBPL10 OTX1 OTX2 P2RX3 P2RY2 PARD3B PATJ PAX1 PAX9 PCDH1 PCDH15 PDE8B PDGFC PDPN PLA1A PLA2G4A PLCG2 PLEKHH1 PLXNC1 PPL PPP1R9A PRICKLE2 PRKAB2 PROM2 PRR15 PRSS23 PTPN13 PTPN3 PTPRF RAB25 RALGPS1 RBBP8NL RGL3 RHPN1 RNF144B RNF43 RORA SAT1 SCN7A SEC14L2 SERPINI1 SERTM1 SHC4 SIGIRR SIX3 SLC13A4 SLC23A1 SLC25A29 SLC27A2 SLC38A4 SLCO1A2 SMAD9 SMOC1 SNTB1 SOX14 SOX15 SPATA6L ST14 ST6GAL2 STAP2 STOM SULF1 SYCP2 SYDE2 SYT7 TBX1 TCF7L2 TGFBI THBS4 TJP3 TLL1 TMC4 TMEM125 TMEM178A TMPRSS13 TP63 TP73 TPD52L1 TRIL TRPV1 TTLL7 UNC119 UNC5D VGLL2 WDFY2 WFDC2 ZBTB7B ZNF648 ZNF793

Column: 44318_2025_409_MOESM3_ESM.xlsx-regulonTargets-GRHL2
Genes (719): ABCA4 ABCA7 ABHD11 ACVR1C ACVR2A ADAM28 ADAMTS17 ADAMTS18 ADAMTS19 ADAMTS20 ADAMTS5 ADAMTSL3 ADCY1 ADCY6 ADD3 ADGRG1 ADGRL1 ADGRL2 ADGRV1 ADSS2 AGO1 AGRN AHR AIG1 AIM2 AK4 AKTIP ALG6 ALOX5 AMER2 AMOT AMPD3 ANK1 ANKRD35 ANO9 ANXA9 AP1M2 APBA2 AR ARHGAP18 ARHGAP24 ARHGAP26 ARHGAP27 ARHGAP8 ARHGEF16 ARHGEF19 ARHGEF35 ARHGEF5 ARL15 ARRDC1 ARRDC3 ARSG ASAH1 ASTN2 ATG16L2 ATP13A4 ATP8B1 ATXN7 B3GALT1 BATF3 BCAM BEND4 BEND5 BICDL1 BICDL2 BMAL2 BMF BMPR1B BNIPL BTG2 C11orf52 C17orf58 C1GALT1 C1RL C1orf105 C1orf210 C2 CA10 CACNA2D4 CACNB3 CACNG1 CADM2 CADM3 CADPS2 CAPN13 CAPN6 CAPSL CARMIL2 CCDC146 CCDC30 CCDC88C CCPG1 CCSER1 CD200R1 CDC42BPG CDC50B CDH1 CDH6 CDK18 CELF5 CELSR1 CELSR2 CEP170B CERS6 CFAP77 CGN CHRDL1 CHRDL2 CLCF1 CLDN10 CLDN19 CLDN3 CLDN4 CLDN6 CLDN7 CLIC5 CMTM8 CNKSR1 CNNM4 CNTN1 CNTN3 COL12A1 COL4A5 CPVL CRACD CRACR2B CRIP3 CRX CTNND1 CUX2 CXCR4 CXXC4 CYFIP2 CYP26C1 CYSLTR2 DAPK2 DBNDD1 DCAF8 DDAH1 DDIT4L DDR1 DENND2D DHRS3 DIAPH1 DIO2 DLK1 DLX2 DMBX1 DMRT2 DMRT3 DNASE1 DNMBP DNPEP DOC2A DPF1 DPH6 DPP10 DPP6 DSP DST DTX4 DUSP18 DYRK2 EBF2 EBF4 EDA EDARADD EDN1 EDNRB EFEMP1 EFNA1 EFNA5 EFNB2 EGFLAM EGFR EHF ELAPOR1 ELF3 ELL2 ELMOD1 EMID1 EML1 ENO2 ENPP2 ENTPD5 EPAS1 EPB41L4B EPCAM EPHB6 EPN3 EPPK1 ERBB3 ERMP1 ERP27 ERRFI1 ESRP1 ESRP2 EXOC6 EYA1 EYA2 F11R F3 F7 FAAH FABP7 FAM111A FAM13C FAM174B FAM184A FAM193B FAM221A FAM78B FAR2 FATE1 FBLN7 FBN3 FBRSL1 FBXO15 FBXO16 FBXW4 FCHSD2 FFAR4 FGD4 FGD6 FGF16 FGF5 FHDC1 FHIP1A FMO4 FMO5 FNBP1L FOXA1 FOXC1 FOXE1 FOXI2 FOXI3 FOXJ1 FRAT2 FREM2 FRK FRY FYCO1 FZD1 FZD3 FZD5 GAL3ST1 GALNT14 GALNT7 GAREM1 GARIN5A GATA3 GCA GFRA1 GHR GJB1 GJC2 GLCE GNG13 GPC1 GPC3 GPR160 GPR173 GPR37 GRAMD1B GRHL1 GRHL2 GRIA3 GRIK5 GRTP1 GSN GSTA1 GSTA2 GSTO2 HAS3 HDAC9 HEPACAM2 HERC3 HES1 HHEX HHIP HIBADH HID1 HILPDA HIP1R HMCN2 HNMT HOOK2 HOXA2 HOXC10 HOXC9 HPN HS6ST3 HSBP1L1 HTR1F HYCC1 ICA1 ID1 ID4 IGFBP2 IGFBP7 IGSF21 IGSF22 IGSF9 IKZF2 IL1RAPL2 IL6 ILDR1 IRF6 IRS2 IRS4 ISL1 ITGA6 ITGAV ITGB4 ITPR3 KANK1 KAZALD1 KBTBD11 KCNA4 KCNC3 KCNE5 KCNH3 KCNJ11 KCNJ15 KCNJ2 KCNJ6 KCNK1 KCNS3 KDF1 KHDRBS3 KIAA1217 KIF12 KIF13B KIF19 KIT KITLG KLHL14 KLHL3 KRABD5 KRT7 L3MBTL3 LAMC2 LBH LEFTY1 LGI1 LHFPL1 LINGO1 LINGO2 LLGL2 LPAR1 LPAR4 LRCH1 LRP5 LRRC1 LRRC49 LRRN1 LSAMP LSR LY6E LY75 LYPD2 LYPD6B LYRM1 LZTS3 MACC1 MAF MAGEL2 MAL2 MANSC1 MAP2K5 MAP3K8 MAP7 MAPK13 MARCHF9 MARVELD2 MARVELD3 MATK MBP ME3 MFSD6 MFSD6L MOB3B MPP3 MPP7 MROH1 MSLN MUC1 MXI1 MYEF2 MYH14 MYO15A MYO1E MYO5B MYO5C MYO6 MYSM1 NBEA NBEAL2 NBPF3 NCOA2 NEDD9 NFE2L3 NIPSNAP1 NKX2-1 NKX2-3 NOTCH3 NPY2R NRXN1 NUAK2 NUDT14 NUP210 OCA2 OCIAD2 OCLN OLFML2B OSBP2 OSBPL10 OTOGL OTX1 OTX2 OVOL2 P2RX3 P2RX4 P2RY1 P2RY2 P4HTM PADI3 PAK6 PAMR1 PAPLN PAPPA2 PAQR7 PAQR9 PARD3B PATJ PAX1 PAX9 PCBD1 PCDH1 PCDH15 PCDHB5 PCP4L1 PDE5A PDE6B PDGFA PDGFC PDGFD PDPN PER2 PITPNC1 PKDCC PKNOX2 PKP3 PLA2G4A PLA2G7 PLCG2 PLCH1 PLEKHG4B PLEKHG5 PLEKHH1 PLPP3 PLPPR3 PLS1 PLSCR2 PLXDC1 PLXNB1 PODN POLL POMC POU2AF1 PPL PPM1H PPP1R9A PRAP1 PRDM1 PRICKLE2 PRIM2 PRKAB2 PRKAR1B PRLR PROC PROM2 PRR36 PRR5L PRRG2 PRRG4 PRSS12 PRSS23 PRTFDC1 PSCA PSD4 PSEN1 PTPN13 PTPN3 PTPN5 PTPN6 PTPRF QSOX1 RAB25 RAB36 RAB3IP RABEP2 RALGPS1 RASSF2 RASSF7 RBBP8NL RBM47 REV3L RFFL RGCC RGL3 RGMA RGS14 RGS6 RHPN1 RIC3 RIMS1 RIMS2 RIPK4 RIPPLY3 RNF122 RNF128 RNF144B RNF148 RNF208 RORA RSPH14 RTN3 S100A14 S100A16 SACK1B SALL2 SAMD12 SAMD14 SAMHD1 SAT1 SATB1 SBK1 SCAMP5 SCN7A SCNN1A SDC1 SDCBP2 SDK1 SDR9C7 SEC14L2 SEL1L3 SEMA3D SEMA4D SEMA6A SERPINI1 SERTAD4 SERTM1 SGSM1 SH2D4A SH3GLB2 SH3YL1 SHANK2 SHC4 SHISA2 SHROOM2 SIGIRR SIM1 SIX1 SIX3 SIX4 SLAIN1 SLC12A8 SLC13A4 SLC16A9 SLC1A6 SLC24A4 SLC25A29 SLC25A36 SLC27A2 SLC29A1 SLC37A1 SLC38A8 SLC43A2 SLC44A2 SLC44A3 SLC44A4 SLC44A5 SLC5A7 SMAD9 SMAGP SMIM10L2A SMPDL3A SNCA SNED1 SNTB1 SORCS1 SORT1 SOWAHB SOX14 SOX15 SOX2 SOX21 SOX3 SPATA6 SPATA6L SPINK5 SPINT1 SPINT2 SPMIP5 SPRED1 SPRY1 SPTSSB SRCIN1 ST14 ST6GAL2 ST8SIA2 ST8SIA6 STAP2 STARD10 STARD13 STOM SULF1 SUSD4 SYCP2 SYDE2 SYNJ2 SYT7 SYTL1 SYTL2 TBX1 TCF7L1 TCF7L2 TDRD15 TEF TEKT2 TESMIN TFAP2A TFAP2C TGFBI THBS4 THNSL1 THRB TLL1 TM7SF3 TMC4 TMCC3 TMEM125 TMEM14A TMEM178B TMEM238 TMEM62 TMEM63A TMEM68 TMEM79 TMEM82 TMEM94 TMPRSS13 TMPRSS4 TNFRSF19 TNNT1 TNRC6C TNS3 TOX3 TPD52 TPD52L1 TRHDE TRIL TRPC5 TRPV6 TSPAN12 TSPOAP1 TSTD1 TTC29 TTC3 TTC39C TTLL6 TULP4 TVP23A TXNRD3 UGT8 UNC119 UNC5D USP43 USP44 UTRN VAV2 VEGFA VGLL2 VILL VMO1 VTCN1 VWA2 WDFY2 WFDC2 WSB1 WSCD1 WWC1 XKR6 XKR7 XKRX YPEL1 ZCWPW1 ZDHHC14 ZDHHC23 ZFP36L2 ZFP62 ZKSCAN1 ZMIZ2 ZNF217 ZNF219 ZNF232 ZNF25 ZNF396 ZNF558 ZNF605 ZNF606 ZNF613 ZNF648 ZNF793 ZNF84 ZNF860 ZSCAN20 ZSCAN23
